Gene lists read by software from the paper's tables and supplementary files (Rummagene). Names were converted to human gene symbols, whatever the organism studied; row order is not kept.

Genes (374): A2M, ABCC9, ABI3BP, ACTA2, ACTG2, ADA2, ADAMTS8, ADCY5, ADGRA2, ADH1B, AEBP1, AKAP12, AKT3, ALDH1A3, ANGPTL1, ANGPTL2, ANTXR1, ANXA6, AOC3, APOD, APOE, ARHGEF25, ARHGEF6, ASB2, ASPN, ATP1A2, ATP8B2, AXL, BARX1, BGN, BNC2, BOC, C1QA, C1QB, C1QC, C1R, C1S, C1orf162, C3, C3AR1, C7, C8orf88, CACNA1H, CALD1, CAPN6, CASQ2, CAVIN1, CAVIN2, CCDC69, CCDC80, CCL19, CCL21, CCN2, CCR1, CCR7, CD14, CD163, CD27, CD4, CD48, CD52, CD53, CD79A, CD84, CDC42EP3, CDH11, CDO1, CELF2, CHRDL1, CHRDL2, CILP, CLIP3, CLMP, CMTM3, CNN1, COL10A1, COL14A1, COL5A1, COL6A2, COL6A3, COL8A1, COL8A2, COLEC12, COMP, CPA3, CPE, CPED1, CPXM2, CRISPLD2, CRYAB, CSF1R, CSF2RB, CXCL12, CXCR4, CYBB, CYBRD1, CYP1B1, CYP7B1, CYRIA, CYS1, DAAM2, DACT1, DACT3, DCN, DDR2, DES, DNAJB5, DPT, DPYSL3, ECRG4, EDNRA, EFEMP1, EFEMP2, ELN, EMILIN1, EPHA3, EVC, EVI2B, F13A1, F2R, FAM180A, FBLN1, FBLN2, FBLN5, FBN1, FCGR2A, FCGR3A, FERMT2, FGF10, FGF7, FGFR1, FGL2, FHL1, FIBIN, FILIP1L, FLNA, FLNC, FMO2, FMOD, FN1, FNBP1, FNDC1, FOLR2, FOXF1, FOXS1, FPR3, FRZB, FSTL1, FXYD6, GAS1, GAS7, GGT5, GIMAP6, GLIPR2, GNAO1, GNB4, GPBAR1, GPC6, GPNMB, GPR34, GREM1, GREM2, GUCY1A1, GUCY1B1, GXYLT2, GYPC, GZMK, HAND2, HAVCR2, HCK, HEG1, HEYL, HIC1, HLA-DOA, HLA-DPA1, HLA-DQA1, HLA-DRA, HLA-DRB5, HMCN1, HSD11B1, HSPB6, HSPB7, HSPB8, HTRA3, ID4, IGFBP7, IGLL5, IKZF1, IL10RA, INMT, IRAG1, ISLR, ISM1, ITGA11, ITGB2, ITGBL1, ITIH5, JAM3, JPH2, KANK2, KCNE4, KCNMA1, KCNMB1, KCTD12, LAIR1, LAMA2, LAPTM5, LAYN, LCP1, LHFPL6, LILRB4, LIMS2, LMOD1, LRRC15, LRRC25, LRRC32, LRRN4CL, LSP1, LTBP1, LTBP2, LUM, LY86, MAF, MAFB, MAMDC2, MAP1B, MEOX2, METTL24, MFAP4, MGP, MILR1, MN1, MOXD1, MPDZ, MPEG1, MRC1, MRC2, MRGPRF, MS4A4A, MS4A6A, MS4A7, MSR1, MSRB3, MXRA8, MYH11, MYL9, MYLK, MYOCD, NCKAP1L, NDN, NGFR, NHSL2, NIBAN1, NR2F1, NRP2, NTN1, OGN, OLFML2B, OLFML3, OMD, P2RY14, PALLD, PALM, PCDH7, PDE3A, PDGFRB, PDLIM3, PDZRN3, PGM5, PI16, PILRA, PLEK, PLEKHO1, PLIN4, PLN, PLPPR4, PLXDC2, PODN, POPDC2, PPP1R12B, PRELP, PRIMA1, PRKCB, PRRX1, PRSS23, PRUNE2, PSD, PTGIS, PTPRC, RASL12, RASSF2, RBPMS2, RCAN2, RCSD1, RERG, RFTN1, RGMA, RNASE6, RNF150, ROR2, RSPO3, S1PR3, SASH3, SCARF2, SCIMP, SCRG1, SERPINF1, SERPING1, SFRP1, SFRP2, SFRP4, SGCA, SGCD, SH3RF3, SHISA3, SIGLEC1, SIGLEC10, SIX2, SLC22A17, SLIT2, SLIT3, SMOC2, SNRPN, SOD3, SORBS1, SPARCL1, SPOCK1, SPON1, SRPX, SSC5D, SSPN, STON1, SULF1, SVEP1, SYDE1, SYNC, SYNDIG1, SYNM, SYNPO2, SYT11, TACR2, TAGAP, TAGLN, TCEAL2, TCF21, TGFB1I1, TGFB3, TGFBI, THBS1, THBS2, THBS4, TIMP2, TIMP3, TMEM100, TMEM119, TMEM47, TNC, TNFSF12, TNS1, TNXB, TPM2, TREM2, TSHZ3, TUBA1A, TWIST2, TYROBP, VCAN, VGLL3, VIP, VSIG4, VSTM4, WIPF1, ZCCHC24, ZEB2
Column: Table2.xlsx-Sheet1-MFAP5

Genes (67): ACTA2, APOE, ASPN, BGN, C1QA, C1QB, C1QC, C3AR1, CALD1, CCN2, CCR1, CCR7, CD14, CD163, CD4, CD48, CD52, CD53, COL5A1, COL6A2, COL6A3, CSF1R, CSF2RB, CXCL12, CXCR4, CYBB, DCN, EFEMP2, ELN, FBLN1, FBLN5, FBN1, FCGR2A, FCGR3A, FGL2, FLNA, FLNC, FMOD, FN1, HCK, HLA-DRA, IKZF1, IL10RA, ITGB2, LAPTM5, LCP1, LUM, LY86, MFAP4, MRC1, MS4A4A, MS4A6A, MYH11, PDGFRB, PLEK, PTPRC, RNASE6, SIGLEC1, TAGLN, TGFB3, THBS1, THBS2, TIMP3, TREM2, TYROBP, VCAN, VSIG4
Column: Table3.xlsx-Sheet1-node

Paper: PMC12620406
